Gene lists read by software from the paper's tables and supplementary files (Rummagene). Names were converted to human gene symbols, whatever the organism studied; row order is not kept.

Genes (1156): ABCB9, ACAD10, ACADS, ACAN, ACBD3, ACER3, ACKR3, ACOT13, ACOX2, ACP2, ACP5, ACTB, ACTN1, ADAM15, ADARB1, ADCY4, ADD1, ADD3, ADGRA3, ADI1, ADSS1, AFAP1, AFTPH, AGFG2, AHI1, AHNAK2, AIG1, AKAP11, ALAS2, ALDH18A1, ALDH1A3, ALDH1L2, ALDH6A1, ALG2, ALG5, ALG6, ALKBH5, AMIGO3, AMPD3, ANGPT2, ANGPTL6, ANKRD28, ANKRD49, ANO2, ANTXR2, ANXA4, ANXA6, APBB2, APLNR, APOA4, APOBR, APOE, ARAP3, ARFIP1, ARFIP2, ARHGAP24, ARHGEF15, ARHGEF19, ARHGEF4, ARL1, ARL5B, ARPC1B, ARPC5L, ARSB, ARSI, ARTN, ASCC1, ASCC2, ASNS, ASS1, ASXL3, ATG16L1, ATG9B, ATP1B1, ATP2A3, ATP5MG, ATP6AP2, ATP6V0A1, ATP6V0A2, ATP6V1G1, ATXN1L, ATXN2, AVIL, AXIN2, AZI2, B3GAT3, B3GNT9, B4GALT1, B4GALT7, B9D2, BAD, BAG5, BAHD1, BATF3, BCAR1, BCAT2, BCL2L11, BCL6B, BCL7A, BCLAF1, BDNF, BEX2, BFAR, BMP1, BMP4, BMP6, BMP8A, BOLA3, BOP1, BRIX1, BRWD1, BTAF1, BTBD1, BTBD3, BUB1B, C3, CACNB3, CALM3, CAMK1, CAMTA1, CAPN5, CAPZB, CASKIN2, CATSPER2, CBR3, CCDC126, CCDC134, CCDC137, CCDC28B, CCDC47, CCDC68, CCDC80, CCDC85B, CCDC86, CCDC92, CCN1, CCN2, CCN4, CCN5, CCND1, CD151, CD200, CD248, CD52, CD63, CD83, CD8B, CD9, CDC42EP2, CDC42EP4, CDCA3, CDH5, CDK13, CDK19, CDK9, CDKN2B, CDO1, CDR2, CDS1, CDSN, CEBPB, CEMIP2, CENPA, CHAC1, CHAD, CHCHD10, CHD9, CHIC2, CHKB, CHMP2A, CHST1, CHST12, CIART, CIB3, CILK1, CISH, CLASP1, CLCN3, CLDN10, CLDN5, CLEC11A, CLEC3A, CLN5, CMTM7, CNIH4, CNP, COA4, COL10A1, COL18A1, COL20A1, COL27A1, COL2A1, COL4A1, COL4A2, COL5A1, COL9A1, COMMD10, COP1, COPA, COPS4, COQ10A, COQ8B, CORO1A, COTL1, COX18, CPE, CPNE8, CRACR2B, CREB3L2, CRELD1, CRELD2, CRLS1, CRTAP, CRYL1, CSNK1D, CSNK1E, CSNK1G2, CSPG4, CSRP2, CTCF, CTDSP2, CTNNBIP1, CTPS1, CTSH, CTSK, CWF19L2, CXADR, CXCL1, CYB5R1, CYB5R2, CYB5R3, CYCS, CYTH4, DAPK2, DCAF4, DCAF5, DCTN3, DDIT3, DDX24, DDX27, DDX46, DDX49, DEDD2, DENND2A, DENND2B, DERL3, DES, DESI1, DESI2, DGKZ, DHRS7, DHRSX, DHX32, DHX36, DIRAS2, DLK1, DLK2, DNAJB11, DNAJB6, DNAJB9, DNMT3L, DOCK6, DOT1L, DPYSL3, DTNB, DTWD1, DTYMK, DUS1L, DUSP4, DUSP6, DYM, DYNC1H1, DYNC1LI2, EBNA1BP2, ECE1, ECE2, EDEM2, EEF1A2, EEF1B2, EFEMP2, EFNA1, EFNA5, EFNB1, EGFL7, EGFR, EGLN3, EGR1, EHBP1L1, EI24, EIF1AD, EIF2A, EIF2B3, EIF3K, EIF4A1, EIF4EBP1, EIF6, ELAC2, ELOA, EMCN, EML1, EMP1, EMP3, ENC1, ENDOD1, ENO2, ENPP2, ENPP4, ENTPD4, ENTPD5, EPHX1, EPHX2, EPN2, EPS8L2, ERLIN1, ESAM, ESRRA, ETFRF1, ETHE1, ETS1, EXOC3L1, EXOSC1, EXTL2, EXTL3, F2R, F2RL3, FADS1, FADS2, FADS3, FAM168B, FAM20A, FARSB, FASTKD5, FAT1, FBLN1, FBXO31, FBXO36, FBXO44, FBXO9, FCF1, FGF21, FGFR1OP2, FIBCD1, FKBP5, FLNC, FLT1, FMNL3, FNBP1, FNIP1, FNTB, FOXC1, FOXQ1, FOXS1, FRMD6, FRZB, FSCN1, FSTL1, FURIN, FXYD2, FXYD3, G0S2, GADD45G, GALNT10, GALT, GAS2L1, GATAD1, GCH1, GCNT2, GDF15, GDI1, GEMIN4, GEMIN7, GFI1, GFPT2, GGA1, GHITM, GHR, GIMAP6, GIPC1, GJA1, GKAP1, GLB1, GLDC, GLE1, GLIPR2, GMPPB, GMPR, GNG10, GNL2, GNL3, GNPTAB, GOLGA1, GOLGA3, GORASP1, GORASP2, GOT2, GPIHBP1, GPR108, GPR84, GPRC5B, GPS2, GPT2, GPX1, GRAMD1B, GRHPR, GRINA, GRSF1, GSTO1, GSTO2, GSTZ1, GTF2F2, GTF2I, GTF3C5, GUK1, H2AC11, H2AC12, H2AC13, H2AC15, H2AC7, H2AZ1, H2AZ2, H3-3A, H3C4, H4C1, HAP1, HAX1, HBEGF, HDAC5, HDC, HEBP2, HEMK1, HERC2, HERPUD1, HES6, HEYL, HINT3, HIVEP3, HLX, HMOX1, HNRNPC, HOXA5, HPSE, HSD17B1, HSD3B7, HSP90AA1, HSP90B1, HSPA1A, HSPA2, HSPA5, HSPA9, HSPB8, HSPH1, HTRA1, HYI, IAH1, IARS1, IBSP, IBTK, ICAM1, ICAM2, ICMT, ID1, ID3, IFIT3, IFITM1, IFITM3, IFT20, IGF2BP2, IGFBP2, IGFBP3, IGFBP4, IGFBP6, IHH, IL17D, INHBA, INHBE, INPP5K, INTS4, IRS2, ISYNA1, ITGA7, ITGB4, ITPKB, ITPR1, ITPR2, ITPRIP, JADE1, JAGN1, JPT1, JUN, JUNB, KANK1, KASH5, KAT6B, KATNAL1, KATNB1, KCNA6, KCNK5, KCNK6, KCNU1, KCTD20, KCTD5, KCTD6, KCTD9, KDM1B, KDSR, KIF1B, KIRREL3, KLF7, KLHDC4, KLHL30, KLHL6, KLHL7, KMT2E, KMT5A, KRT17, KRT19, KRT8, L2HGDH, LAMA5, LAMB3, LAMC1, LAPTM5, LASP1, LAT2, LBH, LBR, LCN2, LEPROT, LEPROTL1, LGMN, LHFPL2, LIG3, LIMCH1, LIMK2, LIN54, LMCD1, LMO2, LNX2, LOXL4, LPAR6, LRP4, LRRC1, LRRC24, LRRC57, LRRC8D, LRRFIP2, LRRN4CL, LTBP3, LUC7L, LUZP1, LY6S, LYNX1, LYPD1, LYPLAL1, LYRM2, LYZ, LZTR1, MAGEH1, MAK16, MAN2A1, MAP1LC3A, MAP3K1, MAPK1, MAPKAPK2, MARCKS, MAST2, MBNL2, MBTPS1, MCAM, MCM4, MCM5, MCM6, MDK, MED10, MED22, MEGF8, MEST, METRN, METTL17, MGMT, MGP, MGST2, MIA2, MIB2, MIDN, MIPEP, MKI67, MKNK1, MKRN2, MKS1, MKX, MMP10, MMP13, MMP14, MMP15, MMP9, MMRN2, MOGS, MOSMO, MOSPD1, MOXD1, MPP1, MPP7, MRPL1, MRPL10, MRPL16, MRPL24, MRPL34, MRPL35, MRPL43, MRPL47, MRPL53, MRPS17, MRPS18A, MRPS18B, MRPS21, MSI2, MSN, MSRB2, MTDH, MTHFD2, MTMR14, MTPAP, MTR, MTREX, MUSTN1, MVB12A, MVK, MYL3, MYL6, MYO10, MYOM2, NAA16, NACC2, NAPRT, NARS1, NAV1, NAXE, NCAM1, NCEH1, NCF4, NCK1, NDC1, NDOR1, NDRG1, NDUFA11, NDUFA8, NDUFS4, NECAP2, NEDD4, NEDD4L, NEK1, NELFE, NES, NEURL1, NGFR, NID1, NID2, NIF3L1, NIFK, NINJ1, NIPAL2, NKX2-3, NKX6-1, NME7, NNMT, NOP14, NOTCH4, NPC1, NPR3, NPRL2, NR1D2, NR1H2, NRGN, NRIP3, NRP1, NRROS, NSMF, NSUN2, NSUN4, NTHL1, NUAK1, NUBP1, NUCB1, NUCLEOLIN, NUDT2, NUDT5, NUDT7, NUPR1, OC90, OCIAD1, OCIAD2, OGT, OLFM1, OLFML2B, ORC3, OS9, OTOG, OTUB2, OXCT1, P2RX5, PABPC4, PABPN1, PACRG, PAFAH2, PALLD, PANK1, PAPSS2, PARD6A, PARD6G, PARP1, PARP2, PCCA, PCDH1, PCDH12, PCDH17, PCGF5, PCNP, PCOLCE2, PCSK6, PDAP1, PDCD2, PDCD4, PDE11A, PDE1C, PDE6D, PDGFB, PDIA3, PDIA4, PDIA6, PDK3, PDRG1, PDZK1IP1, PER1, PEX3, PEX6, PFAS, PFKL, PGBD1, PGC, PGM2, PGP, PHC2, PHF10, PHLDA2, PHLDB1, PHPT1, PHYKPL, PI4K2B, PIGA, PIGO, PIK3R1, PIM3, PIP4P1, PIP5K1A, PITPNA, PITPNM3, PJA1, PLA2G10, PLA2G12A, PLA2G4B, PLAT, PLAUR, PLCD1, PLCXD1, PLEKHA5, PLEKHG2, PLK2, PLPP2, PLPP3, PLPP6, PLVAP, PLXND1, PMEPA1, PMM2, PMS2, PMVK, PNO1, PNPO, PODNL1, POGLUT2, POLE3, POLR1A, POLR1D, POU2F1, POU6F1, PPAN, PPFIBP2, PPID, PPM1F, PPP1CA, PPP1R3C, PPP3CC, PPP4C, PRCP, PRDX2, PRDX3, PRELP, PRICKLE1, PRKCD, PRKCH, PRKCZ, PRKG1, PRMT5, PRNP, PROS1, PRPF19, PRPS1, PRR15, PRX, PSAT1, PSMB5, PSMB7, PSMC2, PSME3, PTH1R, PTN, PTP4A1, PTP4A3, PTPN11, PTPN14, PTPN21, PTPRD, PTPRE, PTPRK, PTRH1, PUS3, PVR, PXYLP1, RAB11FIP4, RAB24, RAB28, RAB33B, RAB3D, RABIF, RAD50, RAF1, RAI14, RALB, RALGPS2, RAMP1, RAMP2, RAMP3, RAP2C, RAPGEF2, RARS2, RASL11B, RASSF5, RAVER1, RBFOX2, RBM8A, RBMX, RBP1, RETSAT, RGS12, RGS16, RHBG, RHOBTB3, RHOC, RHOF, RHOJ, RING1, RIOK3, RIPK4, RLN1, RNASET2, RNF130, RNF185, RNF213, RNF25, ROBO4, ROGDI, RPL21, RPL29, RPL30, RPL4, RPRD1A, RPS15, RPS4Y2, RPS5, RPS6KA1, RRP12, RRP1B, RSAD2, RTKN2, RUVBL2, RYK, S100A1, S100A13, SAE1, SAMD4A, SART1, SBSN, SCAND1, SCARA3, SCARF1, SCHIP1, SCNM1, SDC2, SDC3, SDCBP2, SEC16A, SEC22B, SEC31A, SEMA3F, SEMA7A, SESN1, SFT2D2, SFXN1, SFXN4, SGCB, SGK3, SH3BP2, SH3PXD2B, SH3TC2, SHISA2, SHISA5, SHMT2, SIGMAR1, SIPA1L2, SIRPA, SKIC8, SLAMF9, SLC12A2, SLC12A6, SLC19A2, SLC1A1, SLC24A3, SLC25A25, SLC25A28, SLC25A33, SLC25A36, SLC25A45, SLC2A6, SLC30A6, SLC30A7, SLC35C1, SLC35G2, SLC37A1, SLC38A2, SLC38A3, SLC38A4, SLC44A2, SLC66A3, SLC6A12, SLC7A11, SLC7A3, SLC9A1, SLC9A8, SLCO2B1, SLIT2, SMAD3, SMARCA4, SMARCC2, SMARCE1, SMG7, SMPD1, SNAPC1, SNN, SNRPA, SNTB2, SOAT2, SOBP, SOX11, SOX18, SOX4, SPAG9, SPARC, SPATA13, SPIRE1, SPRY3, SPSB4, SREBF2, SRM, SRP72, SRPK1, SRPRB, SRPX, SRSF7, SRSF9, SRXN1, SS18L1, SSBP3, SSTR2, ST14, ST3GAL4, ST6GAL1, ST6GALNAC3, ST7, ST7L, STAB1, STARD10, STARD5, STAT2, STAU2, STBD1, STEAP1, STIM1, STRN, STX1A, STX5, STXBP5, SULF1, SUN2, SUPT16H, SVBP, SVEP1, SYTL2, TAF11, TAF5, TAF5L, TAMALIN, TARS1, TBC1D1, TBC1D15, TBC1D2, TBC1D23, TBC1D2B, TBC1D4, TBL2, TBL3, TCEA3, TCF3, TCF4, TCF7L2, TCIRG1, TEAD2, TENM4, TEX264, TFG, TGFB1I1, TGFB3, TGFBI, TGM2, THAP11, THBS3, THOP1, THY1, THYN1, TIGD2, TLCD1, TLCD4, TLR2, TLR5, TMBIM1, TMEM101, TMEM107, TMEM141, TMEM14C, TMEM154, TMEM160, TMEM204, TMEM43, TMEM44, TMEM45A, TMEM63A, TMEM68, TMEM86A, TMEM87A, TMEM9, TMSB4X, TMUB1, TNC, TNFAIP2, TNFRSF19, TOB2, TOP1MT, TP53, TPD52, TRAPPC3, TRIB3, TRIM33, TRIM54, TRIP6, TRMT2A, TRNT1, TSC22D4, TTC17, TTPAL, TTYH2, TUBA1A, TUT1, TWNK, TXLNA, TXNL4A, TYROBP, UBAC2, UBE2K, UBE2N, UBFD1, UBL5, UBTF, UCHL1, UCK2, UGT1A10, ULK1, ULK2, ULK3, UNC13B, UNC13D, UNC93B1, UNG, UNK, USP16, USP36, USP37, USP39, USP48, USPL1, VAMP4, VANGL2, VAPA, VAV3, VDR, VEGFA, VEZF1, VLDLR, VMP1, VPS53, VTI1A, WARS1, WASHC3, WDR18, WDR75, WFDC2, WFS1, WHAMM, WIPF2, WIPI1, WLS, WNK4, WNT4, WNT5B, WSB2, WWC2, XPO5, XPOT, XRCC6, XYLT2, YAP1, YIF1A, YKT6, ZBTB22, ZBTB46, ZCCHC14, ZCCHC8, ZDHHC12, ZDHHC16, ZFAND2B, ZFAND6, ZFP41, ZNF292, ZNF512B, ZNG1A, ZNHIT1, ZNRD2
Column: pgen.1005505.s005.xlsx-Cameron_et_al_Table_S3-Unnamed_2
Caption: Xbp1 CartΔEx2 versus wildtype (S2 Table), and 1633 probes for ColX N617K versus wildtype (**S3 Table**)  ColX N617K vs Wt differentially expressed genes.(XLSX)  Click here for additional data file

Genes (914): ABCC5, ABHD2, ACADL, ACCS, ACO2, ACOT7, ACOX2, ACP2, ACP5, ACSF3, ADARB1, ADCY2, ADD1, ADD3, ADGRA3, ADGRG2, ADH7, ADI1, ADK, ADRB2, ADSL, AFG3L2, AFTPH, AGL, AHI1, AHNAK2, AK1, AK2, AKAP11, AKNA, ALAD, ALAS2, ALDH18A1, ALDH1A3, ALDH1L2, ALDOC, ALG5, ALKBH5, ALOX5AP, ALS2, AMOTL2, AMPD3, ANGEL2, ANGPTL6, ANKRD11, ANKRD49, ANKZF1, ANO2, ANXA6, APBA3, APIP, APLNR, APOA4, APOBR, ARAF, ARAP3, ARFGAP1, ARHGAP8, ARHGEF19, ARL2, ARL6IP4, ARL6IP5, ARSB, ARSI, ARTN, ASNS, ASS1, ASXL3, ATG2A, ATG4D, ATG9B, ATP10D, ATP13A1, ATP2A3, AVIL, AVPI1, AXIN2, B2M, B3GALT6, B4GALT1, BAG5, BANF1, BCAR1, BCL6B, BCL7A, BDNF, BMP1, BMP6, BRIX1, BRWD1, BSDC1, BTBD3, BTD, BUB1B, C1QTNF3, C4A, C4B, CACNA2D1, CAP1, CBR3, CC2D1B, CCDC120, CCDC124, CCDC137, CCDC47, CCDC68, CCDC86, CCN2, CCND2, CCRL2, CCT6A, CD109, CD200, CD248, CD52, CD82, CD83, CDC37L1, CDC42EP2, CDCA3, CDCA8, CDH5, CDK19, CDKN2B, CDS1, CDSN, CEBPB, CENPA, CEP85, CHAC1, CHAD, CHD2, CHERP, CHFR, CHKB, CHST1, CHST11, CIB1, CIB3, CISH, CLCN3, CLCN7, CLDN5, CLIC4, CLIP1, CLN3, CNIH4, CNKSR3, CNOT10, CNP, CNTN2, COASY, COL10A1, COL16A1, COL18A1, COL22A1, COL27A1, COL4A1, COL4A2, COL5A1, COMMD5, COMT, COQ10B, COQ6, COQ8B, CORO1A, CP, CPNE8, CRACR2B, CRELD1, CRELD2, CRTAP, CRYAB, CRYL1, CSNK1E, CSRP2, CTNNBIP1, CTPS1, CTSA, CTSH, CXADR, CYB561, CYB5R1, CYP27A1, CYTH4, DAG1, DAP3, DARS1, DBNDD2, DCAF5, DCAF6, DDIT3, DDIT4L, DDR2, DDX24, DDX49, DEDD2, DENND2A, DENND2B, DERL3, DHRS7, DHRSX, DHX8, DIDO1, DISP1, DLK1, DLX3, DNMT3L, DOT1L, DPYSL3, DROSHA, DST, DTYMK, DUS1L, DUS2, DUS4L, DUSP4, DUSP6, ECE1, ECE2, EDNRA, EDNRB, EFEMP2, EFNA5, EFNB1, EGFL7, EGFR, EGR1, EIF1AD, EIF2B1, EIF2B3, EIF2B5, EIF5, EIF5A, EIF6, ELAC2, EMCN, ENDOD1, ENO2, ENPP2, ENPP4, ENPP5, ENTPD4, ENTPD5, EPHX1, EPN2, ERCC5, ERLIN1, ERRFI1, ETFRF1, EXOC3L1, EXOSC5, EXTL2, F2RL3, FADS3, FAF1, FASTK, FBLN1, FBLN2, FBXO10, FBXO25, FBXO30, FBXO44, FDXR, FGF21, FGFR1OP2, FGL1, FIBCD1, FKBP11, FKBP2, FLNB, FLNC, FLT1, FLYWCH2, FMNL3, FN1, FOS, FOXQ1, FOXS1, FPGS, FRMD4A, FRZB, FURIN, FXYD2, FYRD1, FZD6, G0S2, GAB1, GADD45A, GBF1, GCH1, GCNT2, GDF15, GDPD3, GEMIN4, GFI1, GHDC, GHR, GJA5, GLB1, GLCE, GLDC, GLIPR2, GLO1, GLT8D1, GLTP, GMPPB, GMPR, GNB4, GNG10, GNG2, GNL2, GNL3, GNPTAB, GOLGA3, GOLGA7, GOLGB1, GPC3, GPCPD1, GPIHBP1, GPN2, GPR108, GPR84, GPSM1, GPT2, GPX3, GRINA, GRK2, GRK3, GRPEL1, GSTO1, GSTO2, GTF3C2, GTPBP2, GTPBP6, GUK1, H2AC11, H2AC12, H2AC13, H2AC15, H2AC7, H2BC12, H3-3A, H3C10, H3C4, H3C6, H4C1, H4C11, H4C12, HAP1, HAS2, HAX1, HDGF, HERPUD1, HIVEP3, HM13, HMGCL, HMOX1, HNRNPC, HOMER1, HOMER2, HOXC9, HPSE, HR, HSD17B1, HSD17B7, HSP90B1, HSPA2, HSPA9, HSPB8, HSPBAP1, HTRA1, HYAL1, HYCC1, HYI, IARS1, IBSP, ICAM2, IDH3A, IFITM1, IFITM3, IGF1R, IGF2BP2, IGFBP2, IGFBP3, IGFBP6, IHH, IL17D, IMP3, IMPA2, IMPACT, INHBA, INHBE, IPO4, IPO5, ISY1, ISYNA1, ITGB1, ITGB1BP1, ITGB4, ITPKC, ITPR1, ITPR3, IVNS1ABP, JPT1, JTB, KATNAL1, KCNA6, KCNK6, KCTD15, KDM5B, KIAA1217, KIF22, KLF3, KLHL13, KLHL21, KLHL22, KLHL6, KLK11, KRAS, KRT17, KRT19, KRTAP17-1, LAMB3, LAMC1, LAT2, LBH, LBP, LBR, LCN2, LEPROTL1, LHFPL2, LHFPL6, LIMCH1, LMAN2L, LMCD1, LMF1, LMNA, LMO2, LNX2, LONP1, LPAR6, LRRC3, LRRK1, LTBP3, LUZP1, LY6S, LYNX1, LYPD1, LYRM2, LYSMD1, LYZ, MAGEH1, MAN2A1, MAP3K6, MARVELD1, MAST4, MATN1, MCAM, MCM6, MED15, MED21, MELTF, MEST, METRN, METTL17, MGP, MIA2, MIA3, MIB2, MKNK1, MKRN2, MKX, MMP10, MMP11, MMP13, MMRN2, MORF4L1, MOXD1, MRPL1, MRPL24, MRPL47, MRPS17, MRPS18B, MRPS23, MSI2, MSRB3, MT-ND5, MTHFD2, MTMR14, MTOR, MTR, MUSTN1, MVK, MYH9, MYL3, NAPRT, NARS1, NAV1, NCAM1, NCAPH, NCEH1, NCF4, NDOR1, NDRG1, NDUFA11, NDUFA8, NDUFB10, NECAP2, NEDD1, NEDD4L, NEK1, NEK9, NELFE, NEU2, NEURL1, NFX1, NGFR, NHERF2, NIBAN1, NID1, NID2, NIFK, NINJ1, NKX2-3, NKX6-1, NLRX1, NME7, NNMT, NOTCH4, NPC1, NPR3, NPRL2, NQO2, NR1H2, NRGN, NRIP2, NSUN2, NSUN4, NT5E, NUBP1, NUDT2, NUDT7, NUP210, NUPR1, NUTF2, OCIAD1, OCIAD2, OGFOD2, OLFML2B, ORAI1, ORC3, ORC5, OSBPL3, OTOG, OTUB2, OTUD3, OXCT1, P2RX5, PABPC4, PANK1, PARD6A, PARN, PCCA, PCDH12, PCSK7, PDAP1, PDCD11, PDCD2, PDE11A, PDGFRA, PDGFRL, PDIA3, PDIA4, PDLIM7, PDRG1, PEBP1, PFDN4, PGBD1, PGM2, PHACTR4, PHC2, PHLDA2, PHLDB1, PHPT1, PHYKPL, PI4K2B, PIGA, PIGO, PIK3R1, PIP4P1, PITPNA, PKM, PLA2G10, PLA2G12A, PLA2G15, PLAT, PLAUR, PLCXD1, PLEKHB2, PLEKHG2, PLIN4, PLK2, PLPP2, PLPP3, PLPP6, PLVAP, PLXND1, PMEPA1, PMM1, PNKP, PNO1, PNPO, PODNL1, POLR1G, POR, PORCN, PPAN, PPIE, PPOX, PPP1R1B, PPP2R5D, PPP3CB, PRC1, PRCP, PRDX3, PRG4, PRICKLE1, PRKCD, PRKCZ, PRKG1, PRMT5, PRNP, PRR3, PRX, PSAT1, PSMD10, PTP4A1, PTPN21, PTRH1, PVR, PWP2, PXYLP1, RAB11FIP4, RAB24, RAB33B, RAB8B, RABIF, RAD23A, RAF1, RAI14, RALGPS2, RAMP2, RAPGEF2, RASL12, RBFOX2, RBKS, RBM45, RBP1, RBX1, RCSD1, RECQL4, RETSAT, RGS16, RHBDD1, RHBG, RHOBTB3, RHOF, RHOJ, RING1, RIOK3, RIOX2, RIT1, RLN1, RNF166, RNF185, RNF213, RNF25, RNPEPL1, ROBO4, ROR2, RPAP2, RPAP3, RPL13A, RPL22, RPS13, RPS27A, RREB1, RRP12, RRP1B, RRP9, RSAD1, RTKN2, RUSC1, RUVBL2, RYK, S100A13, SAMD4A, SAMD9L, SBSN, SCARA3, SCARF1, SCRG1, SDC2, SDCBP2, SEC22B, SEC31A, SEH1L, SEMA3F, SEMA4A, SEMA7A, SESN1, SESN2, SETD2, SFT2D2, SFXN4, SGK3, SGSM1, SH3BP2, SHISA4, SIDT2, SIGMAR1, SIPA1L2, SIRPA, SKAP2, SKI, SLC10A3, SLC12A6, SLC19A2, SLC1A1, SLC24A2, SLC24A3, SLC25A25, SLC25A28, SLC25A33, SLC25A36, SLC2A10, SLC35C1, SLC37A1, SLC38A2, SLC38A4, SLC44A1, SLC44A2, SLC4A1, SLC6A12, SLC7A11, SLC7A3, SLC9A1, SLCO2B1, SMAD3, SMARCC2, SNN, SNRK, SNRNP70, SNTB2, SNX18, SNX30, SOAT2, SOX11, SOX18, SOX4, SOX5, SOX6, SPARC, SPATA13, SPECC1, SPG21, SPHK2, SPON2, SPSB1, SPSB2, SPSB4, SQSTM1, SRD5A3, SRF, SRM, SRPX, SRXN1, SSTR2, ST14, ST3GAL1, ST6GAL1, ST6GALNAC3, STAB1, STARD5, STBD1, STC2, STEAP1, STK38L, STK39, STRBP, STRN, STX12, STX17, STX1A, STX5, SUMF2, SURF1, SYNM, SYTL2, TADA2A, TAF15, TAMALIN, TAPBPL, TARS2, TBC1D1, TBC1D2, TBC1D2B, TBL2, TCEA3, TCF25, TCF3, TCF7L2, TEAD2, TEF, TENM4, TES, TEX264, TGFB1I1, TGFB3, TGFBI, THBS3, THOC7, THUMPD1, THY1, TIAM2, TIMM44, TLR2, TMEM109, TMEM143, TMEM154, TMEM204, TMEM43, TMEM44, TMEM45A, TMEM63A, TMEM86A, TMOD3, TMSB4X, TNC, TNFRSF19, TNKS, TNS3, TOMM22, TOP1MT, TRAK2, TRIB2, TRIB3, TRIM2, TRIM45, TRIM54, TRMT1, TRMT2A, TRNT1, TSPAN31, TSPAN32, TSPO, TTC17, TTYH2, TUBA1A, TULP4, TUSC1, TUT1, TXNL4A, TYROBP, UAP1, UBA5, UBE2F, UCHL1, UCK2, UGT1A10, ULK2, UNC13D, UNC93B1, UNG, UPP1, USP16, USP28, USP36, USP37, USPL1, VANGL2, VAV3, VCL, VDAC3, VDR, VEGFA, VLDLR, VMP1, VTI1A, VWF, WARS1, WDR54, WDR74, WFDC2, WFS1, WHR1, WIPI2, WNK4, WWC2, XPNPEP3, XPOT, YRDC, ZBTB46, ZC3H13, ZFAND2B, ZFP36, ZFP36L1, ZFPL1, ZMIZ1, ZMYM2, ZMYND8, ZNF292, ZNRD2
Column: pgen.1005505.s003.xlsx-Cameron_et_al_Table_S1-Unnamed_2
Caption: By these criteria, differential expression was detected with 1337 probes for C/X versus wildtype (**S1 Table**)  C/X vs Wt differentially expressed genes.(XLSX)  Click here for additional data file

Genes (147): A4GALT, ADGRD1, ADGRF5, ADK, ALAD, ALAS2, ALDH1L2, ANAPC2, ANXA4, AP1B1, ATP13A2, B3GALT6, BACH2, BAHCC1, BICC1, BLVRB, BRWD1, BSDC1, CAMK2N1, CAP1, CD93, CDC37L1, CDKN2B, CLCN7, COL24A1, COL9A1, CSF2RA, CXCL14, DAAM1, DAP3, DHRSX, DPYSL2, DRD4, EGR2, EMID1, ENO1, ENPP1, ENPP6, EPHB1, EPHX1, ESD, EXTL1, FBXO6, FGFR1OP2, FLYWCH2, FXYD2, FZD10, GAMT, GBF1, GDPD5, GIT1, GLIPR2, GLO1, GMPR, GPN2, GRAMD2A, GTF2F2, HDAC7, HHEX, HMGA1, HMGCL, HOXB2, HYI, IMPACT, INTS6L, JTB, KAZALD1, KBTBD2, KDM5B, KLHDC4, LAMC1, LGALS3BP, LPAR6, LY6S, MCC, MCM6, ME2, MED23, MRPS17, MT-ND5, MTAP, MYL3, MYO9B, NDRG2, NDUFA11, NDUFB10, NES, NGEF, NME7, NPC1, NRP1, NUDT7, OGFR, PCDH7, PDGFB, PECAM1, PHPT1, PITPNM2, PLPP2, PMVK, PPP2R5D, PRDX2, PRDX5, PRICKLE1, PRMT5, PTPRD, PUM1, RAD50, RBMS3, RHBG, RIOK3, RNASE4, RPAP3, RPS13, RPS15, RPS6KA1, SCRG1, SEMA5A, SEMA6A, SERPINH1, SGK3, SKI, SLC15A2, SLC7A7, SLCO3A1, SNAPC3, SP6, SPARC, SPRED1, SRM, STAT1, STK38L, SUPT16H, SYTL2, TAGLN2, TAP2, TBC1D2B, TESK1, TNNI2, TOMM22, TSPAN14, UGT1A10, VPS26C, VPS37B, WIF1, ZEB2, ZFP90
Column: pgen.1005505.s004.xlsx-Cameron_et_al_-_Table_S2-Unnamed_2
Caption: probes for C/X versus wildtype (S1 Table), 215 probes for Xbp1 CartΔEx2 versus wildtype (**S2 Table**)  Xbp1 CartΔEx2 vs Wt differentially expressed genes.(XLSX)  Click here for additional data file

Paper: PMC4651170
